Paper: PMC12897091
Gene lists read by software from the paper's tables and supplementary files (Rummagene). Names were converted to human gene symbols, whatever the organism studied; row order is not kept.

Column: cancers-18-00433.nxml-Table_6-Gen
Genes (8): BCL2L11, BRAF, ETV1, KIT, ROS1, STT3A, TET2, TMPRSS2
